Paper: PMC11554889
Source: Rummagene, which extracts columns of genes from supplementary tables. Genes are given as human symbols even where the study used another organism, and not in the table's order.

Column: 41598_2024_79391_MOESM1_ESM.docx-6-Gene
Genes (10): ASPM AURKA CCNB2 CDCA8 CDK1 CHEK1 MCM10 RAD51AP1 SMC4 TOP2A

Column: 41598_2024_79391_MOESM1_ESM.docx-9-Table_S9_Methylation_Status_of_the_KGs_in_GBM_by_MethSurv
Genes (9): ASPM AURKA CCNB2 CDCA8 CDK1 CHEK1 MCM10 RAD51AP1 TOP2A
